Gene lists read by software from the paper's tables and supplementary files (Rummagene). Names were converted to human gene symbols, whatever the organism studied; row order is not kept.

Genes (11): HSD17B12, ACBD3, UGT8, CAPN1, CRLF3, SCD, HEBP1, FDFT1, VPS13C, HAT1, MARS2
Column: 41418_2024_1418_MOESM4_ESM.xlsx-Hits-Protein_ID

Genes (17): ATAD3A, ACBD3, HSD17B12, FDFT1, VPS13C, CRLF3, RAD50, DLG1, MTMR2, CAPN1, MARS2, ALDH3A2, LLGL2, HEBP1, SCD, HAT1, UGT8
Column: 41418_2024_1418_MOESM5_ESM.xlsx-Overview-Hits

Paper: PMC11982410
